Gene lists read by software from the paper's tables and supplementary files (Rummagene). Names were converted to human gene symbols, whatever the organism studied; row order is not kept.

Genes (20): ADRB2, BCL2A1, CARD16, CASP1, CD38, CDKN1A, CLCF1, DUSP1, F3, FOSL1, IDO1, IFI16, IL12A, IL6, PLCG2, PMAIP1, SERPINB2, SOD2, TNFAIP3, TNFSF10
Column: oncotarget-07-12823.nxml--Symbol
Caption: process enriched by genes that were repressed with ShGPR160 treatment is cell cycle phase (GO:0022**4**)  DEGs in the biological process of regulation of programmed cell death in ShGPR160-treated PC-3 cellsSERPINB2IL6CARD16TNFAIP3BCL2A1CD38DUSP1ADRB2IDO1CASP1F3FOSL1IFI16IL12ATNFSF10PLCG2CDKN1ACLCF1PMAIP1SOD2

Paper: PMC4914324
